Source: Rummagene, which extracts columns of genes from supplementary tables. Genes are given as human symbols even where the study used another organism, and not in the table's order.

Genes (35): PTGS2, STAT3, PPARA, EGF, ICAM1, JUN, HIF1A, IFNG, AKT1, HSP90AA1, HMOX1, IL10, IL6, ESR1, ALB, MYC, TP53, TNF, CCL2, FOS, NFE2L2, CCND1, CASP3, MMP9, PPARG, IL1A, HSPA5, TGFB1, IL1B, MAPK3, BCL2, CTNNB1, EGFR, RELA, ERBB2
Column: ijms-26-05082.nxml-Table_1-Gene_Symbol

Paper: PMC12155304
